Paper: PMC12090571
Gene lists read by software from the paper's tables and supplementary files (Rummagene). Names were converted to human gene symbols, whatever the organism studied; row order is not kept.

Column: 12888_2025_6895_MOESM1_ESM.xlsx-Table_S4-Genes_with_rare_variant_burden_differences_p_0_05_between_C1_and_C2
Genes (49): CNTN2 BMAL2 GRIA1 EGFR BTRC SGPP2 IFNG GADD45B PDE9A SLC6A3 UCN2 SH2B1 SHC4 ADCY3 GRK2 KCNK2 GABARAPL1 CYP2C8 DBH ENPEP GABRR2 DLL4 MAL UGCG HOPX ANKRD1 INSRR KCNK17 KIF5B ARHGDIB GAD2 ERBB3 PSMB4 EPSTI1 MC4R SLC27A1 MAPK15 AKT2 CREM PSAT1 NEUROG1 ACAD11 AOC2 SPRYD4 GHR PTGES3 PIK3CA NGFR MSH3

Column: 12888_2025_6895_MOESM1_ESM.xlsx-Table_S5-Genes_with_rare_variant_burden_differences_p_0_05_between_C1_and_C3
Genes (57): GRIN2A RB1 ENOSF1 NPAS2 PLA2G4D MGST2 SOX11 CYP2C18 SHC4 NOL4 KMO NCAM1 KCNK1 YTHDC2 AVPR1B TCN2 CAMK1D MAP2K6 DAO SLC1A6 ADRB2 NUMB FKBP1A KCNK17 MAPK10 GDF1 PRKCE SEMA5A PRKACG LPAR6 ALOX12B IL10RA AVPR1A ITPA GNAL CSNK1D PIEZO2 CAMK2B P2RX2 OPRM1 SLC38A2 ABAT LAMB2 CRY1 MAPK11 ACAD11 GABRB1 MC3R EIF4B GLUD1 GHR GADD45B KCNK5 KCNK10 EFR3B PIK3CB KCNJ6
